Paper: PMC8072028
Gene lists read by software from the paper's tables and supplementary files (Rummagene). Names were converted to human gene symbols, whatever the organism studied; row order is not kept.

Column: mmc2.xlsx-Sheet2-Upregulated_Controls_IL-1b_treated
Caption: Table S2. List of Genes Upregulated in Control and BD Astrocytes Stimulated with IL-1β
Genes (456): A4GALT ABAT ABCA4 ABCG1 ABTB2 ACKR3 ACSL5 ADAP1 ADORA2A AGPAT4 AIRE ALKAL2 AMPD3 ANKK1 ANO9 APOBEC3G APOL1 APOL2 APOL3 APOL6 ARHGAP27 ARHGAP40 ARHGEF16 ARL14 ARRDC2 ATP13A3 ATP2B1 ATP8B4 B3GNT5 BAMBI BATF3 BCL2A1 BCL3 BDKRB1 BDKRB2 BHLHE41 BID BIRC2 BIRC3 BMP2 BPGM BTN2A2 BTN3A1 BTN3A2 BTN3A3 C11orf86 C11orf96 C1QTNF1 C2CD4A C2CD4B C3 C6orf58 CASP7 CCL1 CCL11 CCL2 CCL20 CCL3 CCL4 CCL5 CCL7 CCR7 CD274 CD34 CD40 CD44 CD58 CD69 CD70 CD82 CD83 CDH5 CEBPD CFAP161 CFAP46 CFAP91 CFB CFLAR CHI3L2 CHMP1B CHST2 CLEC2D CLIC6 CLIP2 CMPK2 COXFA4L3 CSF1 CSF2 CSF3 CSGALNACT1 CTSS CX3CL1 CXCL1 CXCL10 CXCL11 CXCL2 CXCL3 CXCL5 CXCL6 CXCL8 CYP27B1 CYP7A1 CYP7B1 DAPK2 DCHS2 DCLK3 DDX60 DDX60L DIO2 DNAAF1 DNAJB9 DOC2B DRAM1 DRD4 DTX2 DTX3L EDNRB EFNA1 EFNB1 EGLN1 EHF ELF3 ELOVL3 ELOVL7 EMP2 ERC2 EREG ERN1 ESM1 ETV7 EXOC3L4 FAM110B FAM186B FAM222A FGF18 FGF2 FGF7 FHIP1A FLT3LG FOXO1 G0S2 GATM GBP1 GBP2 GBP3 GBP4 GCH1 GCKR GFPT2 GK GNA15 GPR37L1 GPR68 GPR84 GSAP HAND1 HAS3 HCK HELZ2 HIVEP2 HIVEP3 HLA-DOB HSD11B1 IBSP ICAM1 ICAM4 ICOSLG IDO1 IER3 IFIH1 IFIT2 IFIT3 IFNAR2 IFNGR2 IKZF2 IL11 IL12RB1 IL15 IL15RA IL18R1 IL18RAP IL1A IL1B IL1R1 IL1RN IL23A IL32 IL33 IL36G IL6 IL7 INHBA INSIG1 IRAK2 IRAK3 IRF1 IRF2 ISG20 ITGB8 ITK ITPRIP KCNJ15 KIAA1217 KLF9 KREMEN2 KSR1 KYNU LACC1 LAMA3 LAMB3 LGALS9 LGI2 LIF LOC102724428 LRIG1 LRRC49 LRRN3 LST1 LTA LTB LYPD3 LYPD6 MACC1 MAFF MAML2 MAMLD1 MAN1A1 MAP3K5 MAP3K8 MCC MCF2L2 MCTP1 MEFV MEOX1 METRNL MFSD2A MGAT4C MMP10 MMP12 MMP13 MMP25 MMP3 MMP7 MOB3B MRGPRX3 MRGPRX4 MT1E MT1X MT2A MTHFD2L MTMR7 MTSS1 MUC13 MYB MYO10 N4BP2L1 N4BP3 NAB1 NAMPT NCCRP1 NCOA7 NDP NEDD4L NEURL1B NFAM1 NFATC1 NFKB1 NFKB2 NFKBIA NFKBID NFKBIE NFKBIZ NINJ1 NKD2 NKX3-1 NMI NOD2 NPAS2 NPHS1 NR3C1 NR4A2 NR4A3 NUAK2 NUDT6 OLR1 PARP14 PDE10A PDE1A PDE4B PDE4D PDZD2 PELI1 PGLYRP2 PGM2L1 PHACTR1 PIGV PIM2 PITPNC1 PLA1A PLA2G4A PLD1 PLLP PML POU2F2 POU2F3 PPARGC1A PPARGC1B PPIF PPP4R4 PRRG4 PSMB9 PTAFR PTGES PTGFR PTGS2 RAB27B RARRES1 RASSF4 RASSF5 RBM47 RCAN1 RCSD1 REL RELB RELL1 RFLNA RHCG RHOU RIGI RIPK2 RND1 RND3 RNF144B RNF19B ROBO4 RRAD RSPO3 S100A3 SAA1 SAA2 SAA2-SAA4 SAA4 SALL4 SAMD4A SAMD9L SAT1 SCARF1 SDC4 SDCBP SEC14L2 SELE SERPINA12 SERPINA3 SERPINB2 SERPINB4 SERPIND1 SGK1 SGPP2 SH2D2A SIK1 SLAMF8 SLC11A2 SLC12A7 SLC16A6 SLC22A23 SLC25A28 SLC25A37 SLC26A8 SLC26A9 SLC2A6 SLC35G1 SLC39A14 SLC39A8 SLC41A2 SLC43A2 SLC43A3 SLC52A3 SLC7A2 SLC8A3 SLCO5A1 SMOX SNTG2 SOD2 SP6 SPATA13 SQOR SSTR2 STAT5A STK32A STX11 SULT1C4 SUSD6 SYT12 SYT2 TAFA3 TAP1 TAP2 TCIM TEX14 TFPI2 TGIF1 TGM4 THAP2 TIFA TJP2 TLE3 TLR1 TLR2 TLR7 TMEM150B TMEM217 TMEM51 TMEM52B TMIE TNC TNF TNFAIP2 TNFAIP3 TNFAIP6 TNFAIP8 TNFRSF18 TNFRSF1B TNFRSF4 TNFRSF9 TNFSF15 TNFSF18 TNIP1 TNIP3 TPBGL TRAF1 TRAF3IP2 TRIM21 TRIM36 TRPM3 TSLP TTBK1 TWIST2 UBASH3A UBD UMODL1 USP43 VCAM1 VXN WNT10B WNT4 WT1 WTAP WWC1 XAF1 ZC3H12A ZC3H12C ZC3H12D ZC3HAV1 ZEB2 ZNF664-RFLNA ZSWIM4

Column: mmc2.xlsx-Sheet2-Upregulated_BD_IL-1b_treated
Caption: Table S2. List of Genes Upregulated in Control and BD Astrocytes Stimulated with IL-1β
Genes (548): A4GALT ABCG1 ABI3 ABTB2 ACKR3 ADAMTS9 ADAP1 ADGRA1 ADORA2A AIRE AJAP1 ALKAL2 AMPD3 ANGPTL6 ANKK1 ANO9 APOBEC3F APOBEC3G APOL2 APOL3 APOL6 ARHGAP27 ARHGAP40 ARHGEF16 ARID3B ARL14 ARRDC2 ATF3 ATOH7 ATOH8 ATP2B1 B3GNT7 BAHCC1 BAMBI BATF3 BCL2A1 BCL2L14 BCL3 BCOR BDKRB1 BDKRB2 BHLHE41 BID BIRC2 BIRC3 BMAL2 BMP2 BPGM BTG4 BTN2A2 BTN3A1 BTN3A2 BTN3A3 C11orf96 C1QTNF1 C2CD4A C3 C6orf58 CA8 CAMK2A CASP1 CASP7 CASZ1 CBR3 CCDC184 CCDC85A CCL1 CCL11 CCL2 CCL20 CCL3 CCL4 CCL5 CCL7 CCL8 CCNA1 CCR7 CD274 CD34 CD40 CD44 CD58 CD69 CD70 CD82 CD83 CDH5 CEBPD CFAP161 CFAP46 CFB CFLAR CHDH CHI3L1 CHI3L2 CHRDL2 CHST2 CILP2 CITED4 CLDN5 CLEC2D CLIC6 CLIP2 CMPK2 COXFA4L3 CPN2 CSF1 CSF2 CSF2RB CSF3 CSGALNACT1 CTSS CX3CL1 CXCL1 CXCL10 CXCL11 CXCL16 CXCL2 CXCL3 CXCL5 CXCL6 CXCL8 CYP27B1 CYP2S1 CYP7A1 CYP7B1 DAPK2 DAPP1 DCLK3 DDX60 DDX60L DENND1C DENND2D DIO2 DOC2B DRAM1 DRD4 DTX3L DTX4 EBI3 EDN2 EFHD2 EFNA1 EFNB1 EGFL6 EGR4 EHF ELF3 ELOVL3 ELOVL7 EMP2 ENTPD2 EPCIP ERVFRD-1 ESM1 ETV7 EXOC3L4 FAM167A FAM186B FAM222A FGF18 FGF2 FLT3LG FLVCR2 FMNL1 FMNL3 FNDC11 FOXO1 FZD9 G0S2 GATM GBP1 GBP2 GBP3 GBP4 GCH1 GCKR GFPT2 GNA15 GNG4 GPR34 GPR37L1 GPR68 GPR84 GPRC5B GSAP GUCY1A2 HAND1 HAS3 HBEGF HELZ2 HEPACAM HEPN1 HERC6 HIVEP2 HIVEP3 HLA-DOB HLA-F HNF4G HR HS3ST3B1 HSD11B1 HUNK ICAM1 ICAM4 ICOSLG IDO1 IFI35 IFIH1 IFIT2 IFIT3 IFIT5 IFNAR2 IFNGR2 IKZF2 IL11 IL12RB1 IL13 IL15 IL15RA IL17REL IL18R1 IL18RAP IL1A IL1B IL23A IL32 IL33 IL36G IL6 IL7 IL7R INSIG1 INSRR IP6K3 IRAK2 IRAK3 IRF1 IRF2 ISG20 ITGB8 ITK ITPR3 ITPRIP JADE2 KCNJ15 KCNN3 KCNQ1 KCNQ4 KLF9 KLRC4-KLRK1 KLRK1 KREMEN2 KYNU LAD1 LAMA3 LAMB3 LEF1 LGALS9 LGI2 LIF LIPF LITAF LRFN5 LRIG1 LRRC49 LST1 LTA LTB MACC1 MAFF MAMLD1 MAN1A1 MAP3K5 MAP3K8 MCHR1 MEOX1 METRNL MFSD2A MMP10 MMP12 MMP25 MMP3 MOB3B MOB3C MRGPRX3 MT1E MT1M MT2A MTSS1 MUC13 MUC22 MYB MYO10 N4BP2L1 N4BP3 NAMPT NCCRP1 NCOA7 NEDD4L NEURL1B NEURL3 NFAM1 NFATC1 NFKB1 NFKB2 NFKBIA NFKBID NFKBIE NFKBIZ NHS NINJ1 NKAIN1 NKD2 NKX3-1 NLRP3 NMI NOD2 NOTUM NPAS2 NPHS1 NPTX1 NR0B1 NR4A2 NR4A3 NRP2 NTN1 NUAK2 NUDT6 OAS3 OLR1 P2RY1 P2RY6 PARP10 PARP12 PARP14 PARP9 PBX4 PDE10A PDE1A PDE4B PDE4D PDZD2 PGLYRP2 PHACTR1 PHF24 PIGV PIM2 PLLP PLPP3 PLSCR1 PML POPDC2 POU2F2 POU2F3 PPARGC1B PPIF PPP4R4 PRDM1 PRLR PRRG4 PRSS36 PSMB9 PTAFR PTGES PTGFR PTGS2 PTP4A3 PTX3 RAB27B RAB38 RAB42 RARRES1 RASD1 RASSF4 RASSF5 RBM47 RCSD1 RDH8 REL RELB RELL1 RFLNA RFPL4B RGS16 RGS2 RHBDL3 RHCG RHOG RHOU RHOV RIGI RILP RIPK2 RIPOR3 RND1 RNF144B RNF19B ROBO4 RRAD RSPO3 RTN4RL2 RTP4 S100A3 SAA1 SAA2 SAA2-SAA4 SACK1B SAMD9L SAT1 SCARF1 SCN11A SCUBE2 SDC4 SEC14L2 SELE SEMA5B SERPINA1 SERPINA12 SERPINA3 SERPINA6 SERPINA9 SERPINB9 SERPIND1 SGPP2 SH2D2A SH3GL2 SHF SHFL SLAMF8 SLC11A2 SLC12A7 SLC15A3 SLC22A23 SLC25A28 SLC25A37 SLC26A8 SLC26A9 SLC2A4 SLC2A6 SLC31A2 SLC35G1 SLC37A1 SLC39A14 SLC41A2 SLC43A3 SLC52A3 SLC6A7 SLC7A2 SLC8A3 SLCO4A1 SLCO5A1 SMOX SMTNL2 SNTG2 SOCS3 SOD2 SP6 SPATA13 SPOCK2 SQOR SSTR2 STAP2 STAT5A STUM STX11 SUSD6 SV2C SYNGR3 SYT12 SYT2 TAFA3 TAP1 TAP2 TCIM TEX14 TFPI2 TGIF1 TGM4 TIFA TJP2 TLE3 TLR1 TLR5 TLR7 TMC6 TMCC3 TMEM150B TMEM217 TMEM51 TMEM52B TMIE TMPRSS2 TNC TNF TNFAIP2 TNFAIP3 TNFAIP6 TNFAIP8 TNFRSF11B TNFRSF18 TNFRSF1B TNFRSF4 TNFRSF9 TNFSF15 TNFSF18 TNIP1 TNIP3 TPBGL TRABD2A TRABD2B TRAF1 TRIM14 TRIM21 TRIM36 TRIM47 TRIP10 TRPM3 TSLP TTBK1 TWIST2 UBASH3A UBD UBE2L6 UMODL1 USP43 VCAM1 VSTM1 VXN WIPF3 WNT1 WNT10B WNT4 WT1 WTAP WWC1 XAF1 ZC3H12A ZC3H12C ZC3H12D ZC3HAV1 ZHX2 ZMYND15 ZNF366 ZNF385C ZNF664-RFLNA ZNFX1 ZSWIM4

Column: mmc2.xlsx-Sheet2-Uniquely_Upregulated_BD_IL-1b_treated
Caption: Table S2. List of Genes Upregulated in Control and BD Astrocytes Stimulated with IL-1β
Genes (171): ABI3 ADAMTS9 ADGRA1 AJAP1 ANGPTL6 APOBEC3F ARID3B ATF3 ATOH7 ATOH8 B3GNT7 BAHCC1 BCL2L14 BCOR BMAL2 BTG4 CA8 CAMK2A CASP1 CASZ1 CBR3 CCDC184 CCDC85A CCL8 CCNA1 CHDH CHI3L1 CHRDL2 CILP2 CITED4 CLDN5 CPN2 CSF2RB CXCL16 CYP2S1 DAPP1 DENND1C DENND2D DTX4 EBI3 EDN2 EFHD2 EGFL6 EGR4 ENTPD2 EPCIP ERVFRD-1 FAM167A FLVCR2 FMNL1 FMNL3 FNDC11 FZD9 GNG4 GPR34 GPRC5B GUCY1A2 HBEGF HEPACAM HEPN1 HERC6 HLA-F HNF4G HR HS3ST3B1 HUNK IFI35 IFIT5 IL13 IL17REL IL7R INSRR IP6K3 ITPR3 JADE2 KCNN3 KCNQ1 KCNQ4 KLRC4-KLRK1 KLRK1 LAD1 LEF1 LIPF LITAF LRFN5 MCHR1 MOB3C MT1M MUC22 NEURL3 NHS NKAIN1 NLRP3 NOTUM NPTX1 NR0B1 NRP2 NTN1 OAS3 P2RY1 P2RY6 PARP10 PARP12 PARP9 PBX4 PHF24 PLPP3 PLSCR1 POPDC2 PRDM1 PRLR PRSS36 PTP4A3 PTX3 RAB38 RAB42 RASD1 RDH8 RFPL4B RGS16 RGS2 RHBDL3 RHOG RHOV RILP RIPOR3 RTN4RL2 RTP4 SACK1B SCN11A SCUBE2 SEMA5B SERPINA1 SERPINA6 SERPINA9 SERPINB9 SH3GL2 SHF SHFL SLC15A3 SLC2A4 SLC31A2 SLC37A1 SLC6A7 SLCO4A1 SMTNL2 SOCS3 SPOCK2 STAP2 STUM SV2C SYNGR3 TLR5 TMC6 TMCC3 TMPRSS2 TNFRSF11B TRABD2A TRABD2B TRIM14 TRIM47 TRIP10 UBE2L6 VSTM1 WIPF3 WNT1 ZHX2 ZMYND15 ZNF366 ZNF385C ZNFX1
